Gene lists read by software from the paper's tables and supplementary files (Rummagene). Names were converted to human gene symbols, whatever the organism studied; row order is not kept.

Genes (5): HDAC4 HDAC5 HDAC2 HDAC6 HDAC3
Column: mmc1.pdf-1-Indiv

Paper: PMC12596629
